Paper: PMC10830158
Gene lists read by software from the paper's tables and supplementary files (Rummagene). Names were converted to human gene symbols, whatever the organism studied; row order is not kept.

Column: jpts-36-063.nxml-Table_2-Neurological
Genes (5): C5 C6 C7 CD2 CD6
